Paper: PMC3979522
Gene lists read by software from the paper's tables and supplementary files (Rummagene). Names were converted to human gene symbols, whatever the organism studied; row order is not kept.

Column: v1.xml-Table_1-Gene_Names
Genes (20): TLR1, TLR2, IL6, CXCL10, TLR3, CD180, TLR4, IRAK2, JUN, LY96, CD86, IL2, HSPA1A, TLR6, TLR7, TLR9, LTA, CD14, CD80, TICAM2
